Paper: PMC5126981
Source: Rummagene, which extracts columns of genes from supplementary tables. Genes are given as human symbols even where the study used another organism, and not in the table's order.

Column: v1.xml-Table_1-Gene_Name
Genes (25): ALDH4A1, ATP5IF1, CSPG4, EIF6, FBN1, GLUD1, HSP90AA1, LASP1, MTPN, MYOF, MYOZ2, PDIA4, PRKAR2A, RAB21, RNH1, RPL12, RPN2, S100A11, SLC25A3, SORBS1, SRI, SSR4, TPM2, TPM4, TUBA1C
